Paper: PMC12609151
Gene lists read by software from the paper's tables and supplementary files (Rummagene). Names were converted to human gene symbols, whatever the organism studied; row order is not kept.

Column: ijms-26-10530.nxml-Table_1-Sample
Genes (8): C5 C2 SLC10A4 C3 C7 C6 SLC10A7 C4A

Column: ijms-26-10530.nxml-Table_3-Genes
Genes (7): CKB PARP15 CCDC160 FLT1 SOD2 CGB3 HOOK2
